Paper: PMC12659221
Gene lists read by software from the paper's tables and supplementary files (Rummagene). Names were converted to human gene symbols, whatever the organism studied; row order is not kept.

Column: 12964_2025_2517_MOESM3_ESM.xlsx-B_FTY_conc-Name
Genes (5): C2, C3, C4A, F2, F3
